Gene lists read by software from the paper's tables and supplementary files (Rummagene). Names were converted to human gene symbols, whatever the organism studied; row order is not kept.

Genes (568): AATF, ABL1, ACAA2, ACKR3, ACVR1, ACVR1B, ADORA1, AEN, AGT, AGTR2, AIFM1, AKT1, ANXA6, APAF1, APPL1, AR, ARHGEF2, ARL6IP5, ARMC10, ARRB2, ASAH2, ATF3, ATF4, ATM, ATP2A1, ATP2A3, ATP5IF1, AVP, BAD, BAG3, BAG5, BAG6, BAK1, BAX, BBC3, BCAP31, BCL10, BCL2, BCL2A1, BCL2L1, BCL2L10, BCL2L11, BCL2L12, BCL2L14, BCL2L2, BCL3, BCLAF1, BDKRB2, BDNF, BECN1, BID, BIK, BIRC6, BLOC1S2, BMF, BMP4, BMP5, BMPR1B, BNIP3, BNIP3L, BOK, BRCA1, BRCA2, BRSK2, BTK, CAAP1, CASP1, CASP10, CASP12, CASP2, CASP3, CASP4, CASP5, CASP8, CASP8AP2, CASP9, CAV1, CCAR2, CCK, CD14, CD24, CD27, CD28, CD38, CD3E, CD44, CD5, CD70, CD74, CDIP1, CDKN1A, CDKN2D, CEBPB, CFLAR, CHAC1, CHCHD10, CHEK2, CIB1, CIDEB, CLU, COA8, COL2A1, CRADD, CREB3, CREB3L1, CRH, CRIP1, CSF2, CSNK2A1, CSNK2A2, CTH, CTNNA1, CTSC, CTTN, CUL1, CUL2, CUL3, CUL4A, CUL5, CX3CL1, CX3CR1, CXCL12, CYLD, CYP1B1, DAB2IP, DAP, DAP3, DAPK1, DAPK2, DAPK3, DAPL1, DAXX, DBH, DCC, DDIAS, DDIT3, DDIT4, DDX3X, DDX47, DDX5, DEDD, DEDD2, DELE1, DEPTOR, DIABLO, DIDO1, DNAJA1, DNAJC10, DNM1L, DPF2, DYRK2, E2F1, E2F2, EDA2R, EIF2AK3, ELL3, ENO1, EP300, EPHA2, EPO, ERBB3, ERCC6, ERN1, ERN2, ERO1A, ERP29, EYA1, EYA2, EYA3, EYA4, FADD, FAF1, FAIM, FAIM2, FAM162A, FAS, FASLG, FASTK, FBH1, FBXW7, FEM1B, FGA, FGB, FGF10, FGFR1, FGFR3, FGG, FHIT, FIGNL1, FIS1, FNIP2, FSTL1, FXN, FYN, FZD9, G0S2, GABARAP, GATA1, GATA4, GCLM, GDNF, GFRAL, GGCT, GHITM, GNAI2, GNAI3, GPER1, GPX1, GRINA, GSDME, GSK3A, GSK3B, GSKIP, GSTP1, GZMB, HDAC1, HERPUD1, HGF, HIC1, HIF1A, HINT1, HIP1, HIP1R, HIPK1, HIPK2, HMGB2, HMOX1, HNRNPK, HRAS, HRK, HSPA1A, HSPA1B, HSPB1, HTRA2, HTT, HYAL2, HYOU1, ICAM1, IFI16, IFI27, IFI27L1, IFI27L2, IFI6, IFNB1, IFNG, IGF1, IKBKE, IL12A, IL19, IL1A, IL1B, IL2, IL20RA, IL33, IL4, IL6R, IL7, INCA1, ING2, ING5, INHBA, INHBB, INS, ITGA6, ITGAM, ITGAV, ITM2C, ITPR1, ITPRIP, IVNS1ABP, JAK2, JMY, JUN, KDM1A, KITLG, KRT18, KRT8, LCK, LGALS12, LGALS3, LRRK2, LTBR, LY96, MADD, MAEL, MAGEA3, MAP2K5, MAP3K5, MAPK7, MAPK8, MAPK8IP1, MAPK8IP2, MAPK9, MARCHF7, MAZ, MCL1, MDM2, MELK, MFF, MIF, MKNK2, MLH1, MLLT11, MMP9, MNT, MOAP1, MPV17L, MSH2, MSH6, MSX1, MUC1, MUL1, MYBBP1A, NACC2, NANOS3, NBN, NCK1, NCK2, NDUFA13, NDUFS3, NFATC4, NFE2L2, NGF, NGFR, NHERF1, NKX3-1, NLE1, NME5, NMT1, NOC2L, NOG, NOL3, NONO, NOS3, NOX1, NR4A2, NUPR1, OPA1, P2RX4, P2RX7, P4HB, PAK2, PAK5, PARK7, PARP1, PARP2, PAWR, PCGF2, PDCD10, PDCD5, PDCD6, PDIA3, PDK1, PDK2, PDPK1, PDX1, PEA15, PELI3, PERP, PF4, PHIP, PHLDA3, PIAS4, PIDD1, PIH1D1, PIK3R1, PINK1, PLAGL2, PLAUR, PLEKHF1, PLSCR3, PMAIP1, PML, POLB, POU4F1, POU4F2, PPARD, PPIA, PPIF, PPM1F, PPP1CA, PPP1R13B, PPP1R15A, PPP2R1B, PPP3CC, PPP3R1, PRDX2, PRELID1, PRKCA, PRKCD, PRKDC, PRKN, PRKRA, PRODH, PSEN1, PSMD10, PSME3, PTEN, PTGIS, PTH, PTPMT1, PTPN1, PTPN2, PTPRC, PTTG1IP, PYCARD, QARS1, RACK1, RAF1, RB1, RB1CC1, RBCK1, RELA, RET, RFFL, RHOT1, RHOT2, RIPK1, RIPK3, RNF183, RNF186, RNF34, RNF41, RPL11, RPL26, RPS27L, RPS3, RPS6KB1, RPS7, RRP8, RTKN2, RTL10, S100A8, S100A9, SCG2, SCN2A, SCRT2, SELENOK, SELENOS, SENP1, SEPTIN4, SERINC3, SERPINE1, SFN, SFPQ, SFRP1, SFRP2, SGMS1, SGPL1, SGPP1, SH3RF1, SHH, SHISA5, SIAH1, SIAH2, SIRT1, SIVA1, SKIL, SLC25A5, SLC35F6, SMAD3, SNAI1, SNAI2, SNW1, SOD1, SOD2, SORT1, SP100, SRC, SRPX, SST, SSTR3, STK11, STK24, STK25, STK3, STK4, STRADB, STX4, STYXL1, SYVN1, TAF9, TAF9B, TCF7L2, TERT, TFDP1, TFDP2, TFPT, TGFB1, TGFB2, TGFBR1, THBS1, TICAM1, TICAM2, TIMM50, TIMP3, TLR3, TLR4, TM2D1, TMBIM1, TMBIM6, TMC8, TMEM102, TMEM109, TMEM117, TMEM14A, TMEM161A, TNF, TNFAIP3, TNFRSF10A, TNFRSF10B, TNFRSF10C, TNFRSF12A, TNFRSF1A, TNFRSF1B, TNFRSF25, TNFSF10, TNFSF12, TOPORS, TP53, TP53BP2, TP63, TP73, TPD52L1, TPT1, TRADD, TRAF1, TRAF2, TRAF7, TRAP1, TRIAP1, TRIB3, TRIM32, TRIM39, TXNDC12, TYROBP, UACA, UBB, UBE2K, UBE4B, UBQLN1, UMOD, UNC5B, URI1, USP28, USP47, VDAC2, VNN1, WDR35, WNT4, WWOX, XBP1, YAP1, YBX3, YWHAB, YWHAE, YWHAG, YWHAH, YWHAQ, YWHAZ, ZC3HC1, ZDHHC3, ZMYND11, ZNF205, ZNF385A, ZNF385B, ZNF622, ZSWIM2
Column: 12935_2024_3462_MOESM3_ESM.xlsx-Table_S1-Unnamed_1

Genes (51): AIM2, BAK1, BAX, CASP1, CASP3, CASP4, CASP5, CASP6, CASP8, CASP9, CHMP2A, CHMP2B, CHMP3, CHMP4A, CHMP4B, CHMP4C, CHMP6, CHMP7, CYCS, ELANE, GPX4, GSDMA, GSDMB, GSDMC, GSDMD, GSDME, GZMB, HMGB1, IL18, IL1A, IL1B, IL6, IRF1, IRF2, NLRC4, NLRP1, NLRP2, NLRP3, NLRP6, NLRP7, NOD1, NOD2, PJVK, PLCG1, PRKACA, PYCARD, SCAF11, TIRAP, TNF, TP53, TP63
Column: 12935_2024_3462_MOESM3_ESM.xlsx-Table_S1-Unnamed_2

Genes (87): ABCC1, ACACA, ACO1, ACSF2, ACSL1, ACSL3, ACSL4, ACSL5, ACSL6, AIFM2, AKR1C1, AKR1C2, AKR1C3, ALOX12, ALOX15, ALOX5, ATG5, ATG7, ATP5MC3, BACH1, CARS1, CBS, CD44, CHAC1, CISD1, CP, CRYAB, CS, CYBB, DPP4, EMC2, FADS2, FANCD2, FDFT1, FTH1, FTL, FTMT, G6PD, GCLC, GCLM, GLS2, GOT1, GPX4, GSS, HMGCR, HMOX1, HSBP1, HSPB1, IREB2, KEAP1, LPCAT3, MAP1LC3A, MAP1LC3B, MAP1LC3C, MT1G, NCOA4, NFE2L2, NFS1, NOX1, NQO1, OTUB1, PCBP1, PCBP2, PEBP1, PGD, PHKG2, PRNP, PROM2, PTGS2, RPL8, SAT1, SAT2, SLC11A2, SLC1A5, SLC39A14, SLC39A8, SLC3A2, SLC40A1, SLC7A11, SQLE, STEAP3, TF, TFRC, TP53, VDAC2, VDAC3, ZEB1
Column: 12935_2024_3462_MOESM3_ESM.xlsx-Table_S1-Unnamed_3

Genes (365): ABL1, ABL2, ACER2, ADRA1A, ADRB2, AKT1, AMBRA1, ATF6, ATG101, ATG13, ATG14, ATG2A, ATG2B, ATG5, ATG7, ATM, ATP13A2, ATP6V0A1, ATP6V0A2, ATP6V0B, ATP6V0C, ATP6V0D1, ATP6V0D2, ATP6V0E1, ATP6V0E2, ATP6V1A, ATP6V1B1, ATP6V1B2, ATP6V1C1, ATP6V1C2, ATP6V1D, ATP6V1E1, ATP6V1E2, ATP6V1G1, ATP6V1G2, ATP6V1H, AUP1, BAD, BAG3, BCL2, BCL2L11, BECN1, BMF, BNIP3, BNIP3L, BOK, C9orf72, CALCOCO2, CAMKK2, CAPN1, CAPNS1, CASP1, CASP3, CDC37, CDK5, CDK5R1, CHMP4A, CHMP4B, CISD2, CLEC16A, CLN3, CLU, CPTP, CSNK2A2, CTSA, CTTN, DAP, DAPK1, DAPK2, DAPK3, DAPL1, DCN, DDIT3, DDRGK1, DEPDC5, DEPP1, DHRSX, DNM1L, DRAM1, DRAM2, EEF1A1, EEF1A2, EIF2AK4, EIF4G1, EIF4G2, ELAPOR1, EP300, EPM2A, ERCC4, ERN1, EXOC1, EXOC4, EXOC7, EXOC8, FBXL2, FBXO7, FBXW7, FEZ1, FEZ2, FLCN, FOXK1, FOXK2, FOXO1, FOXO3, FTH1, FTL, FYCO1, FZD5, GAPDH, GATA4, GBA1, GFAP, GNAI3, GOLGA2, GPR137, GPR137B, GPSM1, GSK3A, GSK3B, HAX1, HDAC6, HERC1, HGF, HIF1A, HMGB1, HMOX1, HSP90AA1, HSPA8, HSPB1, HSPB8, HTR2B, HTRA2, HTT, HUWE1, IFI16, IFNG, IKBKG, IL10, IL10RA, IL4, IRGM, ITPR1, KAT5, KAT8, KDM4A, KDR, KEAP1, KIF25, KLHL22, KLHL3, LACRT, LAMP1, LAMP2, LAMP3, LAMTOR1, LAMTOR2, LAMTOR3, LAMTOR4, LAMTOR5, LARP1, LEP, LEPR, LGALS8, LRRK2, LRSAM1, LZTS1, MAP1LC3A, MAP1LC3B, MAP1LC3C, MAP3K7, MAPK15, MAPK3, MAPK8, MAPT, MCL1, MEFV, MET, MFN2, MFSD8, MID2, MLST8, MT3, MTCL1, MTCL2, MTCL3, MTDH, MTM1, MTMR3, MTMR4, MTMR8, MTMR9, MTOR, NCOA4, NEDD4, NLRP6, NOD1, NOD2, NPC1, NPRL2, NRBP2, NUPR1, OPTN, ORMDL3, OSBPL7, PAFAH1B2, PARK7, PHB2, PHF23, PIK3C2A, PIK3C3, PIK3CA, PIK3CB, PIK3R2, PIM2, PINK1, PIP4K2A, PIP4K2B, PIP4K2C, PJVK, PLEKHF1, PLK2, PLK3, POLDIP2, PRKAA1, PRKAA2, PRKAB1, PRKAB2, PRKACA, PRKAG1, PRKAG2, PRKAG3, PRKD1, PRKN, PSAP, PTPN22, PYCARD, QSOX1, RAB39B, RAB3GAP1, RAB3GAP2, RAB7A, RAB8A, RALB, RASIP1, RB1CC1, RETREG1, RETREG3, RHEB, RIPK2, RMC1, RNF152, RNF41, RNF5, ROCK1, RPTOR, RRAGA, RRAGB, RRAGC, RRAGD, RUBCN, RUFY4, SCFD1, SCOC, SEC22B, SESN1, SESN2, SESN3, SH3BP4, SH3GLB1, SIRT1, SIRT2, SLC38A9, SMCR8, SMG1, SNCA, SNRNP70, SNX32, SNX5, SNX6, SPTLC1, SPTLC2, SQSTM1, SREBF1, SREBF2, STAT3, STBD1, STING1, STK11, STUB1, SUPT5H, SVIP, SYNPO2, TAB2, TAB3, TBC1D14, TBC1D25, TBK1, TEX264, TFEB, TICAM1, TIGAR, TLK2, TMEM150A, TMEM150B, TMEM150C, TMEM39A, TMEM39B, TMEM59, TOMM7, TP53, TP53INP1, TP53INP2, TPCN1, TPCN2, TREM2, TRIB3, TRIM13, TRIM14, TRIM21, TRIM22, TRIM27, TRIM34, TRIM38, TRIM5, TRIM6, TRIM65, TRIM68, TRIM8, TRIML1, TRIML2, TSC1, TSC2, TSPO, UBA5, UBQLN1, UBQLN2, UBQLN4, UCHL1, UFC1, UFL1, UFM1, ULK1, USP10, USP13, USP30, USP33, USP36, UVRAG, VDAC1, VPS13C, VPS13D, VPS26A, VPS26B, VPS35, WAC, WASHC1, WDFY3, WDR24, WDR41, WDR6, WDR81, WIPI2, ZC3H12A, ZKSCAN3, ZMPSTE24
Column: 12935_2024_3462_MOESM3_ESM.xlsx-Table_S1-Unnamed_4

Genes (94): AIFM1, ALOX15, BAX, BCL2, BID, BIRC2, BIRC3, CAMK2B, CAPN1, CAPN2, CASP1, CASP8, CFLAR, CHMP1A, CHMP2A, CHMP2B, CHMP4A, CHMP4B, CHMP4C, CHMP5, CHMP6, CHMP7, CYBB, CYLD, DNM1L, EIF2AK2, FADD, FAF1, FAS, FASLG, FTH1, FTL, GLUD1, GLUD2, HMGB1, HSP90AA1, IFNAR1, IFNAR2, IFNB1, IFNG, IFNGR1, IFNGR2, IL1A, IL1B, IL33, IRF9, JAK1, JAK2, JAK3, MAPK8, MLKL, NLRP3, PARP1, PGAM5, PLA2G4A, PPIA, PPID, PYCARD, RBCK1, RIPK1, RIPK3, RNF31, SHARPIN, SMPD1, SPATA2, SQSTM1, STAT1, STAT2, STAT3, STAT4, STAT5A, STAT5B, STAT6, TICAM1, TLR3, TLR4, TNF, TNFAIP3, TNFRSF10A, TNFRSF10B, TNFRSF1A, TNFSF10, TRADD, TRAF2, TRAF5, TRPM7, TYK2, USP21, VDAC1, VDAC2, VDAC3, VPS4A, XIAP, ZBP1
Column: 12935_2024_3462_MOESM3_ESM.xlsx-Table_S1-Unnamed_5

Genes (19): ATP7A, ATP7B, CDKN2A, DBT, DLAT, DLD, DLST, FDX1, GCSH, GLS, LIAS, LIPT1, LIPT2, MTF1, NFE2L2, NLRP3, PDHA1, PDHB, SLC31A1
Column: 12935_2024_3462_MOESM3_ESM.xlsx-Table_S1-Unnamed_6

Genes (6): ADPRS, AIFM1, HSPA1A, MIF, OGG1, RNF146
Column: 12935_2024_3462_MOESM3_ESM.xlsx-Table_S1-Unnamed_7

Genes (12): ATG5, ATG7, BECN1, CDC42, CDH1, CTNNA1, CYBB, MYH14, RHOA, RNF146, RUBCN, UVRAG
Column: 12935_2024_3462_MOESM3_ESM.xlsx-Table_S1-Unnamed_8

Genes (7): CAMP, ELANE, MIA, MMP1, MPO, PADI4, SLC8A1
Column: 12935_2024_3462_MOESM3_ESM.xlsx-Table_S1-Unnamed_9

Genes (219): ABCA2, ABCB9, ACP2, ACP5, ADGRE2, AGA, AP1B1, AP1G1, AP1M1, AP1M2, AP1S1, AP1S2, AP1S3, AP3B1, AP3B2, AP3D1, AP3M1, AP3M2, AP3S1, AP3S2, AP4B1, AP4E1, AP4M1, AP4S1, ARF1, ARL8B, ARSA, ARSB, ARSG, ASAH1, ATP10B, ATP13A2, ATP6AP1, ATP6V0A1, ATP6V0A2, ATP6V0A4, ATP6V0B, ATP6V0C, ATP6V0D1, ATP6V0D2, ATP6V1H, BLK, BLOC1S1, BLOC1S2, BORCS5, BORCS6, BTK, CBL, CD164, CD300A, CD63, CD68, CD84, CHGA, CLN3, CLN5, CLNK, CLTA, CLTB, CLTC, CLTCL1, CLU, CPLX2, CTNS, CTSA, CTSB, CTSC, CTSD, CTSE, CTSF, CTSG, CTSH, CTSK, CTSL, CTSO, CTSS, CTSV, CTSW, CTSZ, DEF8, DNASE2, DNASE2B, ENTPD4, FER, FERRY3, FES, FGR, FLCN, FOXF1, FTH1, FTL, FUCA1, GAA, GAB2, GALC, GALNS, GATA2, GBA1, GCC2, GGA1, GGA2, GGA3, GLA, GLB1, GM2A, GNPTAB, GNPTG, GNS, GUSB, HDAC6, HEXA, HEXB, HGS, HGSNAT, HMOX1, HPS6, HSPA8, HYAL1, IDS, IDUA, IGF2R, IL13, IL13RA2, IL4, IL4R, KIF1B, KIT, KXD1, LAMP1, LAMP2, LAMP3, LAMTOR1, LAPTM4A, LAPTM4B, LAPTM5, LAT, LAT2, LGALS9, LGMN, LIPA, LRRK2, LYN, M6PR, MAN2B1, MANBA, MAP1LC3A, MAP6, MCOLN1, MFSD8, MILR1, MRGPRX2, MT3, MYH9, NAGA, NAGLU, NAGPA, NAPSA, NCOA4, NDEL1, NEDD4, NEU1, NPC1, NPC2, NR4A3, PDPK1, PIK3C3, PIK3CD, PIK3CG, PIP4K2A, PIP4K2B, PIP4P1, PLA2G15, PLA2G3, PLEKHM1, PLEKHM2, PPT1, PPT2, PSAP, PSAPL1, PTGDR, PTGDS, RAB34, RAB3A, RAB7A, RAC2, RUBCNL, S100A13, SCARB2, SGSH, SLC11A1, SLC11A2, SLC17A5, SMPD1, SNAP23, SNAPIN, SNX16, SNX4, SORL1, SORT1, SPAG9, SPHK2, SQSTM1, STXBP1, STXBP2, SUMF1, SYK, SYTL4, TCIRG1, TFEB, TMEM106B, TPP1, TSLIG3A, UNC13D, VAMP7, VAMP8, VPS33A, VPS33B, VPS4A, ZFYVE16
Column: 12935_2024_3462_MOESM3_ESM.xlsx-Table_S1-Unnamed_10

Genes (6): CA9, CHUK, IKBKB, IKBKG, NFKB1, RELA
Column: 12935_2024_3462_MOESM3_ESM.xlsx-Table_S1-Unnamed_11

Genes (23): AGER, CDK6, CSF3, CTSG, CXCL1, CXCL8, ELANE, GSDMD, HMGB1, MMP9, MPO, MYD88, NOX1, NOX3, NOX4, PADI4, PLA2G7, PRKCA, PRKCB, PRKCZ, PRTN3, TGFB1, TLR2
Column: 12935_2024_3462_MOESM3_ESM.xlsx-Table_S1-Unnamed_13

Genes (34): ATG5, BAX, CALR, CASP1, CASP8, CD4, CD8A, CD8B, CXCR3, EIF2AK3, ENTPD1, FOXP3, HMGB1, HSP90AA1, IFNA1, IFNB1, IFNG, IFNGR1, IL10, IL17A, IL17RA, IL1B, IL1R1, IL6, LY96, MYD88, NLRP3, NT5E, P2RX7, PDIA3, PIK3CA, PRF1, TLR4, TNF
Column: 12935_2024_3462_MOESM3_ESM.xlsx-Table_S1-Unnamed_14

Genes (321): ABHD2, ABHD4, ABL1, ADCY10, AFP, AKT1, AKT2, AKT3, ANGPTL2, ANGPTL4, ANKRD13C, ANXA5, APOBEC3G, AR, ARHGEF7, ATF4, BAD, BAG1, BAK1, BAX, BCAR1, BCL2, BCL2L1, BCL2L11, BCL2L15, BDNF, BID, BIRC3, BIRC5, BMF, BMP6, BNIP3, BNIP3L, BRAF, BRCA2, BRMS1, BSG, BST2, CALR, CASP10, CASP3, CASP6, CASP8, CASP9, CAV1, CBL, CCAR2, CCDC178, CCN1, CCN2, CCN6, CCND1, CCR7, CD151, CD24, CD36, CD44, CD63, CDCP1, CDH1, CDH2, CDH3, CDK11A, CDK11B, CDKN1A, CDKN1B, CDKN2A, CDKN3, CEACAM1, CEACAM3, CEACAM5, CEACAM6, CEBPB, CEMIP, CFLAR, CHEK2, CLDN1, CLU, COL13A1, COL4A2, CPEB2, CPT1A, CRYAB, CSNK2A1, CSPG4, CTNNB1, CTNND1, CTTN, CXCL12, CXCL8, CXCR4, CYCS, DAP3, DAPK1, DAPK2, DOCK1, E2F1, EDA2R, EDIL3, EEF1A1, EEF2K, EGF, EGFR, EIF2AK3, ELANE, ELK1, EPHA2, EPHB6, ERBB2, ETV4, EZH2, FADD, FAS, FASLG, FASN, FGF2, FN1, GDF2, GLI2, GLO1, GLUD1, GRHL2, HAVCR2, HGF, HIF1A, HK2, HMCN1, HMGA1, HMOX1, HRAS, HRC, HSP90B1, HTRA1, IFI27, IGF1, IGF1R, IL17A, IL1RAP, IL6, ILK, INHBB, IQGAP1, ITGA2, ITGA3, ITGA4, ITGA5, ITGA6, ITGA8, ITGAV, ITGB1, ITGB3, ITGB4, ITPRIP, KDM3A, KDR, KL, KLF12, KRAS, LAMA3, LAMB3, LAMC2, LATS1, LGALS1, LGALS3, LMO3, LPAR1, LRP1, LTB4R2, LTF, MAP2K1, MAPK1, MAPK11, MAPK3, MAPK8, MAVS, MCL1, MDM2, MEGF11, MET, MGAT5, MMP11, MMP13, MMP2, MMP9, MNX1, MSLN, MTA1, MTDH, MTOR, MUC1, MYBBP1A, MYC, MYH9, MYO5A, NAT1, NFE2L2, NOTCH1, NOTCH3, NOX4, NQO1, NRAS, NTF3, NTRK1, NTRK2, OLFM3, PAK1, PAK2, PAK3, PAK4, PARP1, PBK, PDCD4, PDGFB, PDGFRB, PDK4, PHLDA2, PIK3CA, PIK3CB, PIK3CG, PIK3R1, PIK3R2, PIK3R3, PIN1, PLAT, PLAU, PLAUR, PLG, PLK1, PPARG, PPP1R13B, PPP2CA, PPP2R1A, PPP2R2A, PPP2R2D, PPP2R5A, PRDX4, PRKACA, PRKCA, PRKCI, PRKCQ, PRP4K, PTEN, PTGS2, PTHLH, PTK2, PTK2B, PTK6, PTPN1, PTPN11, PTRH2, PYCARD, RAC1, RAD9A, RAF1, RANBP9, RB1, RBL2, RELA, RHOA, RHOB, RHOG, RIPK1, ROCK1, RPS6KB1, S100A4, SATB1, SDCBP, SEMA7A, SERPINA1, SESN1, SESN2, SESN3, SFN, SHC1, SIK1, SIK2, SIRPA, SIRT1, SIRT3, SKP2, SLC2A1, SMAD4, SNAI2, SOD2, SP1, SPIB, SPINK1, SRC, STAT3, STK11, TCF7L2, TGFB1, THBS1, TIMP1, TLE1, TLE5, TLN1, TLR3, TNFRSF10B, TNFRSF12A, TNFRSF1A, TNFSF10, TP53, TPM1, TRAF2, TRIM31, TSG101, TUBB3, TWIST1, UBE2C, VEGFA, VPS37A, VTN, XIAP, YAP1, YWHAZ, ZBTB7A, ZEB1, ZEB2, ZNF304, ZNF32
Column: 12935_2024_3462_MOESM3_ESM.xlsx-Table_S1-Unnamed_15

Genes (65): ADGRG1, AKT1, ATF6, ATP23, CAMK2B, CASP3, CASP4, CASP7, CASP9, CCR4, CDK4, CDKN3, CFD, CSF1, CTDSP2, DDIT3, DSTYK, EIF2S1, ERN1, G6PC2, GPR15, GPR153, HACD2, HSPA5, HSPB8, IGF1R, INSRR, ITPR3, LCK, LPAR1, MAP2K2, MAPK1, MAPK14, MAPK8, MARK4, MCU, MKNK2, MYLK, NFKB1, NT5C, PDCD5, PDCD6IP, PEBP1, PHB1, PI4KB, PLPP2, PPP3CA, PRAG1, PRKACG, PRKAG3, RGR, RNF181, RYR1, RYR2, SSTR3, SSTR5, TAAR5, TAAR9, TNFRSF19, TNK2, TP53, UBE2U, UQCRC1, USP10, XBP1
Column: 12935_2024_3462_MOESM3_ESM.xlsx-Table_S1-Unnamed_16

Genes (7): ARF6, CSNK2A1, GIT1, MET, MTOR, PFKFB3, RAC1
Column: 12935_2024_3462_MOESM3_ESM.xlsx-Table_S1-Unnamed_17

Genes (23): AR, AURKA, CTNNA1, CTTN, CXCL8, DIAPH1, EZR, FOXO1, GZMB, KIF2C, LPAR2, MAP1LC3A, MCOLN1, MRTFA, MTOR, MTUS2, PCK2, PIKFYVE, PTK2, RHOA, ROCK1, TNFSF10, TP53
Column: 12935_2024_3462_MOESM3_ESM.xlsx-Table_S1-Unnamed_18

Genes (16): ACTB, ACTN4, CAPZB, CD2AP, DECR1, DSTN, FLNA, FLNB, INF2, IQGAP1, MYH10, MYH9, MYL6, PDLIM1, SLC7A11, TLN1
Column: 12935_2024_3462_MOESM3_ESM.xlsx-Table_S1-Unnamed_19

Genes (144): ACSF2, ACSL4, ACSL6, ADRA1A, ADRB2, AFP, AKR1C2, ALOX15, ANXA6, APOBEC3G, ATP10B, ATP6V0A4, ATP6V0C, ATP6V0D2, BCL2, BDNF, BIK, BIRC5, BMP5, BRSK2, CA9, CAMK2B, CAMKK2, CAV1, CBS, CCDC178, CCK, CCN6, CD38, CDH2, CDK5R1, CDKN2A, CDKN3, CFD, CHMP4C, CLU, COL2A1, CRYAB, CSF3, DAPL1, DCC, DCN, DDIT4, DNASE2B, E2F2, EDIL3, ELAPOR1, ELL3, EPHA2, ERN2, EYA4, EZH2, FADS2, FASN, FEZ1, FGF10, FGF2, FLNA, G0S2, GATA4, GGCT, GSDMA, GSTP1, HRK, HSPB8, IDUA, IL1A, IL33, INSRR, IRF9, ITGA2, ITGA8, ITGB3, ITGB4, ITPR1, KIF25, KIF2C, KIT, KITLG, LAMB3, LAT, LGALS3, LMO3, LPAR1, LRRK2, LTF, MAPK8IP2, MELK, MET, MMP11, MMP9, MNX1, MPO, MSLN, MTMR8, MYLK, NKX3-1, NOG, NOX4, NR4A3, NT5E, NTF3, NUPR1, PAK3, PAK5, PBK, PDCD6, PDK4, PDLIM1, PLA2G3, PLA2G7, PLK1, PRKAG3, PRKCA, PRODH, PTGIS, PTGS2, QSOX1, RAB34, RHOB, RNF31, RPL26, SH3RF1, SIK1, SLC7A11, SNAI2, SPINK1, SRPX, SST, SYNPO2, TERT, TIMP3, TLR3, TNFRSF10C, TNK2, TP53INP1, TP63, TPM1, TRIB3, TRIM6, TUBB3, TWIST1, UBE2C, UNC5B
Column: 12935_2024_3462_MOESM3_ESM.xlsx-Table_S3-Unnamed_7

Genes (40): AFP, ATP6V0A4, ATP6V0D2, BIRC5, CCDC178, CCN6, CD38, CDKN3, CHMP4C, DDIT4, ELAPOR1, EYA4, EZH2, FGF10, GGCT, INSRR, ITGA2, KIF2C, KITLG, LGALS3, LPAR1, MAPK8IP2, MAZ, MELK, MMP11, NOX4, NUPR1, PAK3, PAK5, PBK, PDCD6, PLK1, PTGS2, RPL26, SRPX, TLR3, TNK2, TP63, TUBB3, UBE2C
Column: 12935_2024_3462_MOESM3_ESM.xlsx-Table_S4-Table_S4_The_details_of_the_BCR-related_dePCDRGs

Paper: PMC11344416
